Paper: PMC7131892 (part 117 of 222)
Gene lists read by software from the paper's tables and supplementary files (Rummagene). Names were converted to human gene symbols, whatever the organism studied; row order is not kept.

Column: NIHMS1554664-supplement-Sup_DataSet_4.xlsx-GO_MDD_FB-Unnamed_112
Genes (53): APP, ARIH1, ASAP1, ATP8A2, AURKB, BAG5, BCL6, BICD1, CALCA, CALHM2, CHRNB1, DAG1, DDIT3, EIF4E, EPO, FAT4, FBXL13, FGF3, FGF8, GABRA2, GCG, HOXB3, HSPD1, IFT43, IHO1, IL1B, IL2, ITGB3BP, KLF10, LMBR1, LPAR3, MED7, MELK, NCKAP1L, NCOA2, NFE2L2, NKAIN2, NPR1, NSUN6, OR5T1, PBRM1, PFKM, PLA2G4A, PRKCA, PTRH1, RAP1A, RIT2, RPL26, RPS19, RPS6KA4, SMARCA5, VCP, VPS11

Column: NIHMS1554664-supplement-Sup_DataSet_4.xlsx-GO_MDD_FB-Unnamed_113
Genes (53): ANP32E, BECN1, CA1, CACNG6, CHRNA1, CPAP, CSNK1A1L, CTNNBIP1, CYTH2, DNAJC7, DNAL1, FAM162A, FGF18, GJA1, GREM1, GRID2, HAO2, HOXB1, HPGDS, KCNB1, LAMTOR2, LARP1, MARS2, MOS, MTMR4, MYL2, MYO1H, NIPBL, NLGN1, NR4A2, NRG1, PARK7, PDE7B, PGM2L1, PLA2G2C, PLCB1, PLXNB2, PML, PPARGC1A, PREX1, SCGB3A2, SENP2, SLC25A38, SLC30A6, SLC4A5, SMARCC1, SRC, TACR1, TRIM44, UPF2, WDTC1, WNT2, ZYG11B

Column: NIHMS1554664-supplement-Sup_DataSet_4.xlsx-GO_MDD_FB-Unnamed_114
Genes (54): ABAT, ACADM, ATP5F1C, BAG3, CADM4, CATSPER4, CCL19, CCN1, CDK12, CENPC, CEP89, CITED2, CKAP5, CXCL10, DCHS2, ELK4, FBXO22, FMNL2, GLS, GNAI1, HHEX, HNRNPU, HOXA1, ITGAV, KCNA1, KLHL21, LMTK1, MED7, MSX2, NABP1, NEUROD2, NODAL, NOS3, P2RX3, PARP10, PDGFA, PIGL, PLA2G2A, PRKCA, RNF19B, RPE65, SDC4, SLC25A26, SLC34A1, SLC38A2, SNRK, SPOCK1, TAS1R3, TERT, TFDP2, TGFB1I1, TRIM36, TRMT9B, USF1

Column: NIHMS1554664-supplement-Sup_DataSet_4.xlsx-GO_MDD_FB-Unnamed_115
Genes (54): ADRB2, ALCAM, AMN, APOA4, ARHGAP35, ARRB2, BRMS1, C12orf57, C12orf76, CACNA1H, CAMK1D, CDC20, CWH43, DACT1, DAPK3, DCAF6, DIAPH1, DNAJB6, EML2, FAAH, FBXO41, FDXACB1, FOXS1, G3BP1, GHRL, GORAB, GPER1, HACD1, HNRNPU, HOMER1, HSPB1, ID2, INO80, JAKMIP2, MAP3K11, MED8, NCK1, NOD2, ODF2L, OR56A4, PCDHB11, PI4KA, PLA2G2E, PTPN14, RANBP2, RRAGC, S100P, SLC16A1, SLC25A48, SLC40A1, SPX, THY1, WNT5A, WNT9B

Column: NIHMS1554664-supplement-Sup_DataSet_4.xlsx-GO_MDD_FB-Unnamed_116
Genes (51): AADACL2, ABCD3, ADGRG3, AHCTF1, AIRE, ANXA1, ARHGAP35, ATR, BBS9, CALCA, CARM1, CDK5R1, CHEK2, CHRNB1, DRD1, DTL, DYNLT1, E2F7, ECT2, FBXL5, FBXW12, FOS, GRIA4, HCN4, HOXA3, INPP4B, KIT, KNSTRN, LDHC, LIMK1, MCU, NPAS4, NR2F6, OTUB1, PCDHGA1, PDGFD, PER2, PIK3R3, POLG2, RAB8B, RANBP2, RNF2, SAA1, SCN8A, SHPRH, SRF, STRN, UHMK1, VASP, WASF2, WRN

Column: NIHMS1554664-supplement-Sup_DataSet_4.xlsx-GO_MDD_FB-Unnamed_117
Genes (52): ABCF3, ACVR2A, ALK, APOA1, ARPP19, ATP5MG, BRD7, CALM3, CBS, CD14, CDCA5, CES1, CHRM5, CREB1, CSPG4, DNAI1, EPHA4, EPHB2, ERCC4, FARP1, FOXH1, GAB1, GATC, HHEX, HK2, HNF1A, HOXA5, ITGA4, MAML1, MED30, MKKS, MYL2, NUDT5, PCDHA9, PDE4D, PDLIM1, PRKD1, RAB13, RIN1, RNF169, RXRG, SEC13, SETD2, SLC22A4, SLC25A37, STXBP4, TIAM1, TRAIP, TRIM56, TRPC3, UBE2B, WNT3A

Column: NIHMS1554664-supplement-Sup_DataSet_4.xlsx-GO_MDD_FB-Unnamed_118
Genes (52): AARSD1, AKAP7, ANAPC13, ATP9B, CCSAP, CNIH2, CNR1, CUX2, DDIT4, DSTN, FAF1, FBXW7, FES, FSHR, GHRL, GIT1, GRM1, HECTD2, HOXA6, HOXA7, HSPE1, IFT81, INSR, ITGB2, LONRF2, MAML1, MTMR6, NCAPG2, NR1I3, NUP155, P2RX4, PCDHA8, PCLAF, PDIA6, PDLIM5, PELI1, PLD4, POLE, PRKAA2, PRKN, PSMC2, RANBP2, RNF34, SLC22A5, SLC25A25, SMG1, STXBP4, TNR, TONSL, TRAF6, TRIM67, YWHAQ

Column: NIHMS1554664-supplement-Sup_DataSet_4.xlsx-GO_MDD_FB-Unnamed_119
Genes (52): APLNR, ASAP1, C12orf57, CACNA1D, CDK2AP2, CEP57L1, CHRNA7, CIP2A, COBL, CPT1A, DDX19B, EGR2, EIF2AK3, FOXO3, HSP90B1, ID1, IDH3A, IMMP1L, INHBB, INSR, KCNH5, KCTD13, MAP3K5, MARCHF8, MBD6, MCPH1, NR4A3, OR13F1, PARK7, PCDHA7, PDHB, PNLIPRP3, PNPLA8, PTCH1, RNF34, RORC, RPL19, S100A1, SGO1, SKA1, SLC9A8, SMAD5, SMG1, SUMF1, TAF6L, TIA1, TNP2, TPCN2, TRH, TRIM32, TTC21B, ZNF653

Column: NIHMS1554664-supplement-Sup_DataSet_4.xlsx-GO_MDD_FB-Unnamed_120
Genes (52): ACOT2, AGRN, AKAP5, APOA5, AREL1, ASXL2, ATP5ME, B9D2, BCL2, BEND3, BPIFA1, BTRC, CACNG2, CCR7, CD8B, CDC16, CHAF1A, DAPL1, DDX19B, DYRK1A, EIF2AK3, FGF12, GINS4, GLI3, GLS2, GMEB1, HOXC13, IGF2BP1, ITGA5, KCNB1, LIPN, MOS, MUC20, OPRD1, OPRM1, PARK7, PCDHA5, PDE4B, PFN1, PKD2, PLK1, RFWD3, RHBDD1, RPS6KL1, S100P, SELENON, SLC24A4, SORCS3, TFB2M, THRSP, TNFRSF4, UBQLN1

Column: NIHMS1554664-supplement-Sup_DataSet_4.xlsx-GO_MDD_FB-Unnamed_121
Genes (51): AADACL4, AGBL4, ANKLE1, APOA4, ARPP21, ATP1A1, CACNA1A, CD63, CDKN2A, CHMP2A, CHP1, CNIH2, CRADD, CTC1, DNAH8, ELOVL3, ERCC3, FBXL14, FBXO22, FEV, GAPVD1, GIP, GLP1R, HDGFL2, HOXC11, JAK1, LEPR, LHX2, LRFN2, LRRK2, MAP3K11, MFN2, NPR1, NR1I2, NR4A3, NRXN1, PCDHA4, PDIA3, PIM3, SLC25A31, SLC30A7, SRR, STK39, TAOK1, TNNC1, TRIM25, U2AF1, UBA3, UBE2N, VIL1, YWHAE

Column: NIHMS1554664-supplement-Sup_DataSet_4.xlsx-GO_MDD_FB-Unnamed_122
Genes (51): ACOT6, AGT, AHSG, AKAP9, APOC3, AURKB, BBS2, CCNF, CD34, CDC42BPB, CDK1, CHRM2, DNMT3A, ERBB4, ERN1, FASN, FEN1, FOXP1, GPAM, HDAC2, HIPK1, HMGA2, HNF4G, ID3, KATNA1, KMT2A, LACRT, LAMTOR3, LATS1, MCM3AP, NPTN, PCDHA2, PEAK1, POPDC1, PWWP2A, RAB8A, RBBP6, RYBP, SKP2, SLC25A4, SLC5A3, SSTR5, TGFBR1, TRIM68, TRPM2, TTC21B, U2AF1, USP7, YWHAB, ZC3H12A, ZNF738

Column: NIHMS1554664-supplement-Sup_DataSet_4.xlsx-GO_MDD_FB-Unnamed_123
Genes (51): ABCC4, ACAT2, ADIPOQ, ASIC3, ATR, BAG3, BCL11A, BMPR1A, CACNG8, CDC42EP1, CHTOP, COMMD6, CREB1, CRTAM, EPRS1, EVPL, FIG4, HDAC3, HRH1, IL15, KCNH3, KCTD16, KIF24, KLHL3, KLHL30, LMBRD1, LRP5, LRP8, MED30, MTOR, NCAPD3, NR6A1, PCDHA1, PFKFB3, PGM2, PPME1, PRKAA2, PTPMT1, PTPN11, RAB11FIP4, RPL5, SFMBT1, SLC8A2, SNAI1, STARD4, TACR1, TGFBR2, TNK1, TNKS, TRIAP1, ZBTB18

Column: NIHMS1554664-supplement-Sup_DataSet_4.xlsx-GO_MDD_FB-Unnamed_124
Genes (51): ADA, AGT, ALPK2, ASB10, ATR, BAIAP2L2, BCL2L11, CARTPT, CCN2, CENPU, CHP1, CITED2, CLASP2, CPSF4, CREB1, DGKI, EPGN, EPHX2, FBXW4, HDAC2, HINFP, HSPA8, IDE, IGFBP5, KCNA10, KCTD8, LONRF2, NEUROD1, PAK1, PGK2, PITPNM1, PLA2G4B, PLRG1, RAB31, RAN, RCC1, RNF26, SEPTIN5, SIK2, SLC10A5, SLC22A7, SLC3A2, SRF, SUN3, TAF3, TEKT3, TENM3, UCP3, WNT1, WWP1, ZC3H12A

Column: NIHMS1554664-supplement-Sup_DataSet_4.xlsx-GO_MDD_FB-Unnamed_125
Genes (51): ATG7, BCL2, BMP4, CAB39, CABP1, CAMP, CDC42BPG, CHKA, CLK2, DRD1, EGR1, FBXO10, FGF8, FOXO3, FXYD6-FXYD2, GIPC1, HBEGF, HHEX, IL31RA, INSR, IQGAP3, JAKMIP3, LPXN, LYPLA1, MKKS, OC90, P2RX2, PCDHA13, PLCB1, PRKAG3, PSMC3, RNF213, RNF34, SGIP1, SLC25A27, SLC30A8, SLCO5A1, SPICE1, STKLD1, STX8, TADA2B, TKFC, TLR3, TMCO1, TMOD2, U2AF1L4, UCP2, VASN, VPS4A, VSNL1, ZNF431

Column: NIHMS1554664-supplement-Sup_DataSet_4.xlsx-GO_MDD_FB-Unnamed_126
Genes (50): AGGF1, ANXA4, ASB6, ASIC5, CCNA1, CENPH, CEP250, CR1L, ECHDC2, EIF4G2, FGF6, GPER1, GRK5, HMGA2, INHBB, KBTBD2, KBTBD4, KCNB1, KCNH1, KIF5B, MAPK11, MED30, METRNL, MTA1, MTOR, NOC3L, NPY2R, PAX8, PCDHGC3, PDE4D, PELI3, PGAM1, POC1A, PTEN, PTPA, RNASEH1, SAMTOR, SAXO2, SCN2A, SEPTIN2, SGK1, SOCS2, SRSF2, SUFU, SUMO1, TAF1D, THBS1, TOMM70, TTBK2, ULK1

Column: NIHMS1554664-supplement-Sup_DataSet_4.xlsx-GO_MDD_FB-Unnamed_127
Genes (51): AARSD1, ATP5PF, CARD11, CDK5, CDX2, DDX6, DKK1, DYNC2I1, ERAP1, ERBB4, ERRFI1, FABP3, FBXW8, FOXA2, GHRH, GNB3, KCNK4, KCNN3, LDLR, MAP9, MTBP, MTTP, MYO18A, NME6, NR4A3, NUP155, NXF1, PCDHGC5, PDE6G, PELI1, PIK3CA, POLR2G, PPP2R2A, PRSS23, RAB43, SCN7A, SETD3, SH3RF3, SLC2A2, SLC5A8, SMARCA5, SMARCC1, SPART, STXBP6, SUCLG2, SV2B, TAMALIN, TOP1, UBC, USP45, WRN

Column: NIHMS1554664-supplement-Sup_DataSet_4.xlsx-GO_MDD_FB-Unnamed_128
Genes (48): APOE, AURKB, BIN1, BMPR2, CBL, CHD1, FBN1, FOLR2, FOXC2, GHSR, GOLIM4, GRIN3A, HCN3, HRH2, HSF1, IFIT2, ITIH2, KIF5B, LPCAT3, MAGOH, MYO6, NAB2, NKX2-2, NKX6-1, NR4A1, NTF3, NUMB, OXSR1, PCDH17, PCDHGC4, PCLO, PDP2, PURA, RAB3IP, RANBP3L, RBPJ, RNF114, RNF26, SHANK2, SLC25A28, SLC38A4, SLFN11, THRB, TLR3, TNNI3K, UBE2C, WNT3, ZNF675

Column: NIHMS1554664-supplement-Sup_DataSet_4.xlsx-GO_MDD_FB-Unnamed_129
Genes (49): APOBEC1, ARL8B, BMP2, CD247, CHMP4C, CLK3, CNGA3, COLGALT1, DCAKD, ENDOV, FBXO4, FGF12, GFRAL, GNA13, GNG3, HOXB6, HSP90B1, HTT, LIAS, LRP1, MAPT, MCU, NECTIN1, NR4A2, NR4A3, NUGGC, NUP35, P2RX2, PCDHAC2, PLK3, POLE, RFTN2, RGS4, RIPK1, RNF213, SLC27A2, SLC9B2, SPTBN2, TERT, TLR6, TSC1, TSSK1B, TTN, TUBA4A, UBE2O, USP22, WNT10B, WWP2, YWHAB

Column: NIHMS1554664-supplement-Sup_DataSet_4.xlsx-GO_MDD_FB-Unnamed_130
Genes (49): ADARB1, ADCY5, AKAP9, APAF1, ARIH2, ARPC1B, ATF7IP, BAG4, CCS, CD163, CD3D, CD81, CDK3, CHRNB4, CHUK, CTDSP2, DISC1, DMP1, GNAI2, GPER1, HOXB8, IWS1, KLRC2, MAPK15, NCOA2, NCOA5, NDUFAF2, NUP35, OVOL2, PCDHAC1, PELI3, PFN1, PPARGC1B, PSRC1, RPL23, SCN1A, SERINC1, STMN3, SUPV3L1, TMEM67, TRPC6, TRPV2, TRRAP, TWIST1, WNT7B, XXYLT1, YWHAB, ZFYVE1, ZNF354B

Column: NIHMS1554664-supplement-Sup_DataSet_4.xlsx-GO_MDD_FB-Unnamed_131
Genes (47): ACADS, ADCY6, ADIPOQ, B9D1, BSCL2, CABLES1, CALR, CAMSAP1, CARTPT, CHUK, G6PC3, GPLD1, HDAC2, HSP90B1, IFT22, IL1B, IWS1, KAT6B, KCTD13, LRRK2, MEPE, MPV17L, MYO5A, NCOR2, NOS3, NR2F6, OPN4, PARP10, PCDHA11, PDLIM5, PER1, PHB2, PSMF1, RARG, RPL15, RPS13, SCAND1, SFN, SKA3, TCF15, THBS1, THOC7, TNFRSF8, TNNC1, TNNT2, TRPM8, TSSK6

Column: NIHMS1554664-supplement-Sup_DataSet_4.xlsx-GO_MDD_FB-Unnamed_132
Genes (48): ACSF3, ACVR1C, ALDH5A1, ASB17, ASXL1, CCN2, CEP295, COX17, CPT2, CXCL17, DNAAF11, ERN1, ESRRA, FBXO22, FBXW8, FES, FOXP1, GABRB1, GATAD1, GMFG, GRID2IP, HECTD3, ITGA1, JCAD, KAT2A, KCNMB1, KLC2, LETM1, LPGAT1, MYH6, NPY, PCDHA10, PPFIBP1, RAB39A, RPL23, SAFB, SHARPIN, SIX1, SLBP, SLC13A5, SLC30A8, SOX5, TCF4, TCIM, TGFBR2, TLR9, TRPV1, TSHZ1

Column: NIHMS1554664-supplement-Sup_DataSet_4.xlsx-GO_MDD_FB-Unnamed_133
Genes (47): ABCE1, ACSL3, AKAP9, CACNB3, CDCA8, CHRNB3, CKAP5, CLIP1, CORO1C, CXCL10, DCTPP1, EGR2, EIF5A2, EPHB3, FBXL12, FIG4, FOXJ1, G0S2, GPAA1, GPER1, GRIK3, HCN4, HDGFL3, HIF1AN, IMPDH2, MCMBP, MIS18A, MYL12B, NAGLU, NEUROD2, NF1, NLRX1, NRXN1, PCDHA12, PIDD1, PINK1, POMC, PSMA8, PTPN1, RCC1, SHISA9, SLC16A3, SMO, SNAPC5, UBE2C, VAMP2, ZNRF2

Column: NIHMS1554664-supplement-Sup_DataSet_4.xlsx-GO_MDD_FB-Unnamed_134
Genes (46): ACTG1, APC, AQP2, ARHGAP1, ATF7IP, ATXN10, BMERB1, BSN, C5AR1, CASQ2, CHAF1B, CHRNA6, CXCL11, CXCL9, ERO1A, FBXL18, FEZF1, FOSL1, FOXH1, HBEGF, HIP1R, KCNC2, LCK, LIN7A, LSM10, LYN, MYO1C, PCDHGA12, PDE1B, PFAS, POLR2A, POR, PPA1, PREX1, PRIM1, PRKAR1A, PTGIS, RNF41, SERPINB7, SLU7, TACR1, THOC7, TNFRSF11A, TOMM40L, UBE2O, UBR4

Column: NIHMS1554664-supplement-Sup_DataSet_4.xlsx-GO_MDD_FB-Unnamed_135
Genes (45): ALOX15, ANKRD9, ARIH2, ATP6V0A2, BAZ1A, CACNA1A, CDK4, CDK5, CYC1, DBH, DNAJB9, FADD, FBXL7, FGF1, GLS, GPER1, GRIK4, HAUS8, HDAC3, HK2, HOXD3, KRT18, LATS1, MAP3K5, MCEE, METTL21C, MEX3B, NEUROG1, NHERF1, NR2F1, NR4A3, NTRK1, PADI4, PCDHGB6, PGP, PLCG1, PLK1, PPAT, PRC1, PRKCB, RUVBL1, SENP2, SLC30A1, STXBP4, UBE2E2

Column: NIHMS1554664-supplement-Sup_DataSet_4.xlsx-GO_MDD_FB-Unnamed_136
Genes (45): BAIAP2L2, CDK2AP2, CDK5, CHEK2, DHRS3, ESPL1, FBXO32, FKBP1B, GREM1, HOXD9, IFT54, IGFBP5, INSIG2, IRS1, KIF3A, KLHDC7A, LAMP1, LDB1, LPAR1, M1AP, MPC2, MTOR, MYH3, NME9, NOL6, NR2C2, NT5C1B, PCDHGA5, PCSK9, PDGFRB, PLCB1, PPFIA1, PSMA1, PTGIS, REM2, SFN, SLBP, SLC12A5, THEM4, TMC2, TNRC18, TNS2, UBOX5, UTF1, VSTM2A

Column: NIHMS1554664-supplement-Sup_DataSet_4.xlsx-GO_MDD_FB-Unnamed_137
Genes (45): ABCE1, AKT1S1, ALKBH7, ARFIP2, ATP6V1F, ATP8B2, ATXN1, BAIAP2, CD86, CNOT10, CTNNB1, EML6, ENO4, HINFP, HOXD10, INAVA, KCNIP2, NEDD8, NLGN2, NPHP4, P2RY12, P2RY6, PCDHGA7, PDPK1, POLR2A, PRKAG3, PRKD1, PTCH1, RECQL4, RNF182, SCN2B, SETDB2, SOX4, STIM1, STK39, TMUB1, TOP1, TRPV4, TSC1, TSHZ2, UBE2H, UBE2J2, UPP1, VTN, WIPI2

Column: NIHMS1554664-supplement-Sup_DataSet_4.xlsx-GO_MDD_FB-Unnamed_138
Genes (45): AADAC, ADSS1, ARPC3, ASIC3, BAALC, BBS2, C3, CACNA1A, CBFA2T3, CDK5R1, CEP120, CHEK2, DAG1, EEF1E1, FFAR4, GRK1, HEYL, HOXD11, INPP5K, ITGA1, JPH2, KCNJ5, KIF4B, MAP3K2, MAP3K5, MAS1, MTA1, MYRIP, NKX3-2, OSR1, PCDHGA6, PSMB4, RANBP3L, RBBP4, RNF41, RPSA, SMC2, SOX18, SPATA6, SUMO1, TADA2B, TBPL2, TMIGD2, VPS11, ZFP91

Column: NIHMS1554664-supplement-Sup_DataSet_4.xlsx-GO_MDD_FB-Unnamed_139
Genes (45): ACTR3B, ANAPC7, ANGPTL4, APP, ASB18, ATF5, ATP6V0A2, BMP2, CDC16, CDC40, CDCA3, CHP1, CITED2, CPLANE2, FXYD4, GABARAP, GDF15, H3-3A, HOXD13, HSBP1, IRAK4, LEP, LYN, MKKS, MYC, MYOT, NAE1, NCOR2, NKX2-5, PANK2, PCDHGA8, PIKFYVE, PLEC, RAPSN, RPS27L, SFXN5, SLC25A44, SLU7, SMARCC1, SYCE1L, SYT9, TNR, UBA52, UGDH, WNT7B

Column: NIHMS1554664-supplement-Sup_DataSet_4.xlsx-GO_MDD_FB-Unnamed_140
Genes (44): AHCYL1, AKT1, CDK10, CEP20, CRIPTO, CX3CR1, DCTN3, DDA1, DDIT3, DLL4, ERCC3, ERRFI1, FBXL13, FOS, GABRB3, GPM6A, HBA2, HNF4G, KCNS3, NEDD9, NR2C2AP, NUDT16, PCDHGA10, PDCD6IP, PDXDC1, PELI1, PHAX, PIRT, PLAGL2, PLEK, PPARA, SCAI, SCRT2, SESN2, SLC25A45, SLC4A10, SORBS3, SRC, STAT5A, SWAP70, TCF15, TCF4, UBA7, ZBTB16

Column: NIHMS1554664-supplement-Sup_DataSet_4.xlsx-GO_MDD_FB-Unnamed_141
Genes (44): ADORA2B, ADRA1A, ALDH1A2, ATP6V1E1, CACNG2, CACNG8, CXCL8, DZIP1, EDN2, ENTPD5, FAN1, FBXL22, FOLR1, HMGB2, ITPR1, KBTBD3, KIF5B, LATS1, MAML2, MB21D2, MCF2L, MED30, MUC1, NEK1, NOL6, OPRD1, OPRM1, OSBPL10, PCDHGA11, PDCD6, PDGFA, PIK3R4, PKHD1, PLEKHA3, PSMC2, PSRC1, RAD21L1, SLC25A34, SLURP1, SYNE3, UBE2V1, XPO6, ZHX3, ZNF431

Column: NIHMS1554664-supplement-Sup_DataSet_4.xlsx-GO_MDD_FB-Unnamed_142
Genes (44): ATP1B1, CACNA2D4, CDC42BPB, CDK5R1, CEP162, DRAP1, ECHS1, ENO4, FBXO27, FGD3, FLVCR1, FOXA1, FOXA3, GPER1, GPR27, H2AJ, IST1, KCNJ8, LYN, MARCHF5, MCMBP, MYF5, MYO6, NMD3, NUSAP1, PCDHGB2, PFN4, PIM3, PLA2G4A, PLK5, PRDM9, PRRT2, RXRA, S1PR2, SLC25A38, SLC34A1, SMAD1, SPIRE1, THRA, TNNI3K, TSC1, VPS25, WASF1, ZNRF3

Column: NIHMS1554664-supplement-Sup_DataSet_4.xlsx-GO_MDD_FB-Unnamed_143
Genes (42): ACSL5, AGFG1, AHI1, AP2A1, ARL6IP5, BCL2, CACNA1C, CALR, CTNNA3, DCUN1D3, DIAPH1, FOXJ1, GHSR, GLI1, GNPAT, GPER1, KIF23, KLHL21, LDB1, MAIP1, MAP6D1, NKX3-1, NR2F1, OPA1, PCDHGB4, PDGFD, PERP, PIN1, PINX1, POR, PPARA, PRKCG, RAB4A, RGS4, ROCK2, RPSA, STK39, TRAIP, TRH, UBE2D2, WWP2, XCL1

Column: NIHMS1554664-supplement-Sup_DataSet_4.xlsx-GO_MDD_FB-Unnamed_144
Genes (42): CALM1, CASQ1, DAND5, ECE1, EIF2AK3, FBXO41, FHOD3, FZD5, GATA5, GPR15LG, HIP1, HMGN2, IVD, KCNA6, KIF5C, KNL1, LRG1, MAPK15, MEI4, MITF, MYO1C, NANOG, NOD2, ODF2, OGDHL, PCDHGB7, PIK3CA, PLA2G2D, PPARG, PRKCE, PTK7, RUVBL1, SEMA4C, SEPTIN9, SFN, SLC26A1, SMURF1, TAS2R5, TSSK2, UBOX5, USP29, WRN

Column: NIHMS1554664-supplement-Sup_DataSet_4.xlsx-GO_MDD_FB-Unnamed_145
Genes (40): ADORA2A, APC, APOA1, APOC1, ATP10D, BAP1, BASP1, C3AR1, CALR, CDC40, CDK5RAP2, CENPN, COL12A1, DAG1, DZIP3, F2, GRM5, GTF2F2, HSPA9, INPP5K, JAGN1, KANK2, KBTBD8, KCNH1, KCNJ1, KIF11, KIF3A, KLHDC8B, MRTFB, MTOR, MYOG, NPM1, PCDHGA3, PIK3R3, PRMT6, STK38L, TRIM68, UBE2G1, UCKL1, YWHAH

Column: NIHMS1554664-supplement-Sup_DataSet_4.xlsx-GO_MDD_FB-Unnamed_146
Genes (41): ADORA2A, ARL3, AVIL, BARX1, BMP5, C2CD2L, CALD1, CCIN, CCL11, CD2AP, CEP97, DCTN3, DDX19A, FBXO17, FSTL1, GRK5, GRPEL2, GSG1L, HCN3, HMGB1, KCNE4, KICS2, KMT2D, LCK, MCHR1, MCM7, PCDHA3, PRDX6, PRKAR2A, PTPN11, PTPRA, SHTN1, SLC10A4, SLC27A1, SLC8A2, TBL1XR1, TOP1, TSSK1B, UQCC3, VPS4A, ZNF655

Column: NIHMS1554664-supplement-Sup_DataSet_4.xlsx-GO_MDD_FB-Unnamed_147
Genes (40): ACSBG2, ADCY5, AGAP3, APOA1, ATF4, CENPV, CHSY1, CNIH3, DDRGK1, ESRRG, FES, FHOD1, FRMD4B, GALR3, HACD2, IGFBP7, KCNK13, KIF20B, LARS1, LEP, MBD5, MICALL2, NEK1, NLGN1, PCDHGA9, PPM1N, PTF1A, RNF220, RPL14, SETD2, SLC10A6, SLC8A1, SOBP, SSPN, TNNT2, TSSK2, UNC13B, UPF3A, VEGFB, ZBTB18

Column: NIHMS1554664-supplement-Sup_DataSet_4.xlsx-GO_MDD_FB-Unnamed_148
Genes (40): ALDH1A2, ARID3C, BMAL1, BRSK2, CAV3, CHAF1A, FGF23, FNBP1L, FOXP2, GRIA4, GRSF1, INPP5F, JUP, KCNJ2, KLHL17, KLHL24, LAMTOR5, LYN, MDFI, MTA1, NLGN2, NMD3, OSR1, PCDHGB3, PRKD1, PRPS1L1, PTPRT, RNF34, SESN2, SGK1, SNCA, STT3B, TCF4, TFDP1, UCP2, VILL, WEE2, XPOT, YWHAZ, ZNF365

Column: NIHMS1554664-supplement-Sup_DataSet_4.xlsx-GO_MDD_FB-Unnamed_149
Genes (39): ACSS2, ACTR3, ADSL, CATSPER3, CCN2, CD34, CHP1, CHRNB1, CKAP2, CLOCK, DRD1, EDN3, FOXA1, FSHR, GMNC, GSC, H3-4, HOXD10, IFT172, INPP5B, LEP, LPIN1, MAML3, MDM4, NFKBIE, P2RY2, PCDHGA4, PIGZ, PRPS1L1, PSMD6, PTK7, PTPN1, SCN1A, SETD3, SKA2, SLC25A32, SNUPN, USP8, WDSUB1

Column: NIHMS1554664-supplement-Sup_DataSet_4.xlsx-GO_MDD_FB-Unnamed_150
Genes (38): APC, AQP1, ASXL1, BAIAP2, BBS2, CASQ2, CHRNA7, CNOT7, DFFB, DYNC2LI1, EFNA5, EIF2AK4, EPB41L5, FAF1, FBXO40, FGF5, GTF2E2, HACL1, KMT5A, MICU2, PDXP, POM121, RAB12, RAB14, RAC1, RAD21L1, SCN3A, SLC26A7, SRC, SRF, STAC, TNKS, TRIM33, UBE2M, UBQLN1, UCP2, WNT2B, ZNF804A

Column: NIHMS1554664-supplement-Sup_DataSet_4.xlsx-GO_MDD_FB-Unnamed_151
Genes (36): ACTR2, ARL6IP5, ATP5F1C, ATP5IF1, ATP5MF, BIN1, CENPE, CENPX, CIB1, CLIC5, CTNND1, CYP7B1, DLGAP1, FBXW12, FOXC2, GJC2, ITGB6, KCNG2, KCNJ16, LRP4, MYH2, NKX2-3, NR1H2, NR2F2, NR4A3, NTRK2, OS9, P2RX4, PDCD6, PELI1, RASA3, STYX, TAF13, TMOD2, TOMM20, ULK1

Column: NIHMS1554664-supplement-Sup_DataSet_4.xlsx-GO_MDD_FB-Unnamed_152
Genes (36): ACLY, ACTR1A, AGFG1, ATP5PO, CHD3, CLN6, DCTPP1, FBXL22, FGF7, FKBP1B, GATA2, GIGYF2, GPAM, GRIK1, H4C16, HAND1, HIP1R, HTR1B, IL1B, INPP5J, IRGM, ITGA4, MCOLN2, MDM2, MOAP1, MRTFB, PTPN11, RACK1, RARG, SDAD1, SHISA5, SLC25A25, SNCA, TBX3, TMOD1, TPCN1

Column: NIHMS1554664-supplement-Sup_DataSet_4.xlsx-GO_MDD_FB-Unnamed_153
Genes (36): ARL3, ASB5, ATP5MGL, ATR, BBS4, BHLHA15, BICD2, CACNA2D1, CAMK2D, CDH5, CDK1, CDK4, CDK5RAP2, DNAJB2, E2F4, GDF11, GPHN, KCNIP2, KLHL14, LATS1, LDLR, MKKS, NCOA6, NPHP3, NRXN1, PI4KA, PLBD1, PPARA, PRKAB2, RELA, RPS15, SLC43A1, SMURF1, TLR9, TRRAP, YWHAB

Column: NIHMS1554664-supplement-Sup_DataSet_4.xlsx-GO_MDD_FB-Unnamed_154
Genes (36): ABAT, AGT, AHI1, ANK2, APOE, ARPC5L, ATP5MG, BECN1, CATSPER4, CD80, CHCHD10, CKAP5, CRHR1, CXCR2, DCAF13, DRD2, EEF1G, ESRRA, FHL2, FSHR, HBB, IDO1, JPH3, KCNK4, MAPT, MARCHF5, MNS1, NCOR2, PHB2, PPARG, PRNP, RORB, SEPTIN12, SMG5, USP20, WNT5A

Column: NIHMS1554664-supplement-Sup_DataSet_4.xlsx-GO_MDD_FB-Unnamed_155
Genes (35): ATP5PD, BBS7, BMP8A, CAT, CCL21, CHD2, COL7A1, CRCP, CRHBP, DERL1, EDN2, GAP43, GAREM1, GDF15, HEY2, HP, HTD2, KCNJ5, LEP, LRR1, NACA, PER2, PIEZO2, PPARG, PRKDC, RANBP17, RGPD4, RND3, RYR1, SETD2, SLC22A8, TBC1D4, UPP1, UTS2R, WWP2

Column: NIHMS1554664-supplement-Sup_DataSet_4.xlsx-GO_MDD_FB-Unnamed_156
Genes (32): ADRA2C, ARHGEF11, CCBE1, CENPS, CIB2, CTBP2, DAG1, DYNC1H1, EMX1, FABP3, FCHSD2, GM2A, GRIA1, GTF2A1L, HES1, IL33, KCNMB1, LETM1, MRTFA, NPIPA1, PIN1, PRKAA1, PRKD1, PSMC3, PTK2B, PYY, RPL22, SARNP, SLC22A9, SMURF1, TTLL8, TXNL4A

Column: NIHMS1554664-supplement-Sup_DataSet_4.xlsx-GO_MDD_FB-Unnamed_157
Genes (31): ADRA1A, AKAP9, C1QTNF12, CCR3, CTNNBL1, DAB1, EPRS1, FBN1, HSF1, HTT, HYAL1, IDO1, KIF2C, MFF, MX2, NIPSNAP2, NUMA1, PARK7, PCDH8, PIK3CA, PLAA, POC1B, PRM1, RNPS1, SLC24A2, SLC7A11, SSTR4, STMN3, TCF4, TRAF6, TRIM71

Column: NIHMS1554664-supplement-Sup_DataSet_4.xlsx-GO_MDD_FB-Unnamed_158
Genes (31): ACVR2B, ARID5A, ATP5ME, BTRC, C12orf76, CRH, DRD3, EFNA5, KLF4, LPIN3, MCU, MYO5A, NEDD1, NPPB, NR2F1, NUF2, NUP62, PDE2A, PPT1, PRKD1, RDX, RHOU, RNF212B, RNF38, RUVBL1, SERAC1, SERINC3, SETDB2, SGCE, TOGARAM1, XPOT

Column: NIHMS1554664-supplement-Sup_DataSet_4.xlsx-GO_MDD_FB-Unnamed_159
Genes (31): ACSL1, ANGPTL3, ARHGEF2, BTBD18, BTG1, CIB1, DOCK4, EIF6, EPB41L5, GPAA1, HMCN1, HSF1, HYCC1, IFT54, KCNMA1, NKX2-1, NPAS4, NPHP4, PHF2, PLA2G6, RNF144B, SENP8, SLC2A8, SPTBN5, STOM, TBX2, TCHP, TLR5, TOP3A, UBE2N, YWHAG

Column: NIHMS1554664-supplement-Sup_DataSet_4.xlsx-GO_MDD_FB-Unnamed_160
Genes (31): ACTR2, ACVR1, ALOX5AP, CNIH2, COPS2, DCTN1, DOCK7, DRC2, EIF2S1, ERO1A, FBXO11, GSTO1, HSPA4, KCNS2, LDB1, LPGAT1, NAIP, NAP1L5, PIK3R4, POGZ, PRKAA1, RFX6, SLC25A4, SP1, STRADA, TLR4, TMOD2, TRA2B, TSHZ3, ZFP36L1, ZNF366

Column: NIHMS1554664-supplement-Sup_DataSet_4.xlsx-GO_MDD_FB-Unnamed_161
Genes (30): ARL8A, BBS4, C5AR1, CACNA1D, CDK5R1, CUL5, DENND4C, DRD2, EMILIN1, GAN, HECW2, ITGA4, MAP3K5, MORC2, MYOD1, NAIF1, NPAP1, NUP62, PER1, PLA2G12A, PLA2R1, PLN, POPDC2, PRKN, SERPINF1, SRA1, SSX2IP, TBR1, TSPYL6, VAV3

Column: NIHMS1554664-supplement-Sup_DataSet_4.xlsx-GO_MDD_FB-Unnamed_162
Genes (30): ARL2, ATG7, BCL2L1, CACNA2D3, CALR, CNN3, CPEB2, CRY2, CSRP3, DLL1, DRC4, EFEMP1, FBXO17, GATA4, HSD17B4, HSP90B1, IRS2, NECTIN3, POM121, RAB38, RBM14, RHOB, RYR2, SLC7A7, SORT1, SYT4, TMC2, TRIM54, TSSK6, USP8

Column: NIHMS1554664-supplement-Sup_DataSet_4.xlsx-GO_MDD_FB-Unnamed_163
Genes (28): ABI1, ABI2, ACSL3, ADCY3, ANKRD53, ATP8A2, BBS7, CALM1, CCDC40, FBXO22, FN1, GHSR, KCNJ11, KCNJ6, KCTD12, LDHA, LPIN1, MTOR, NPLOC4, PARP2, PPL, PRM3, SCN2B, SLC25A33, SLC26A2, TNFSF12, TOMM20L, UBXN2B

Column: NIHMS1554664-supplement-Sup_DataSet_4.xlsx-GO_MDD_FB-Unnamed_164
Genes (28): APC, AQP1, BCL2, DAGLA, DIS3L2, DPP4, EPHB2, EVI5L, GAMT, JPH2, KCNJ15, LMX1B, MOGAT1, MSTN, OPA1, OTX1, RAB6C, RAB8A, RGPD4, RNF185, RYR3, SHARPIN, SLC6A1, TBX1, TJP2, TMIGD3, TMOD3, TNP2

Column: NIHMS1554664-supplement-Sup_DataSet_4.xlsx-GO_MDD_FB-Unnamed_165
Genes (28): ANXA1, CACNA1E, CACNA2D4, CHRM4, COPS6, CPT2, FADS2, GNA13, HCN4, KCNA5, KCNB1, MTX1, MYO1C, MYOG, NR2F2, PARP10, PDCD6, PIGT, PLK4, PRICKLE1, RASA1, RB1, RYR3, SMAD6, SPOUT1, STMND1, UNC79, WNT6

Column: NIHMS1554664-supplement-Sup_DataSet_4.xlsx-GO_MDD_FB-Unnamed_166
Genes (27): ABLIM3, ANXA1, BMPR2, BOD1, CACNA1C, CHRM2, CNN1, CUL4A, EPHA7, EREG, GPR65, GSTM2, H1-8, HNRNPD, ID2, IFT172, INHBA, MBD2, PCSK9, PIM3, PKD1L1, PRAME, RBM14, SDAD1, SLC38A10, TEK, WDPCP

Column: NIHMS1554664-supplement-Sup_DataSet_4.xlsx-GO_MDD_FB-Unnamed_167
Genes (27): ADGRB1, ARC, CDK4, CHMP1B, DLX2, FAM3D, FNIP1, HNF1A, HRC, IGF1R, ITPR2, KCNA6, KCNE2, MBOAT7, MEIS2, NCAPG2, NPHP1, RXRA, SDC2, SIX3, SORBS3, SPTY2D1, SV2A, TOMM20, TPM1, TWF2, USP3

Column: NIHMS1554664-supplement-Sup_DataSet_4.xlsx-GO_MDD_FB-Unnamed_168
Genes (26): ACE, AGT, ANK3, AQP1, ARL2, BBS4, BIN3, CCDC8, CHRNB2, CNP, DBH, GRP, INSIG2, LYN, MNS1, PDPK1, PML, PNPLA8, PPARA, PTK2B, SLC8A1, SMG5, SOS1, SPAG16, TRPM4, TSPYL5

Column: NIHMS1554664-supplement-Sup_DataSet_4.xlsx-GO_MDD_FB-Unnamed_169
Genes (26): AGTPBP1, AKAP6, ANO10, AOAH, APOC4, ATG3, BMPR1B, C3, CAT, DOC2B, ESRRG, GPS1, IL6, KCNJ2, KCTD16, MYLK3, NPM1, PARL, RANBP17, SLC37A1, TERF1, TGFB1I1, TMEM150C, TNNT3, TP53, VAX2

Column: NIHMS1554664-supplement-Sup_DataSet_4.xlsx-GO_MDD_FB-Unnamed_170
Genes (23): ATG13, ATP6V1B1, ATXN2, BAAT, COPS3, CRTAP, DRD3, EDN3, GPCPD1, KATNB1, KCTD8, LEF1, LYN, NMT1, NOTCH1, ORAI2, P2RX4, RPL5, RPTOR, SLC1A7, STRN3, TNNI2, TNRC18

Column: NIHMS1554664-supplement-Sup_DataSet_4.xlsx-GO_MDD_FB-Unnamed_171
Genes (22): ADGRB3, BIN1, CACNA1A, EGF, GATA5, GID4, KCNK13, KCNK15, PANK2, PARD3, PDE4B, PLAA, PLAU, PRRX1, RUVBL2, SARNP, SLC16A14, SOCS6, SRC, SSH2, TPCN2, UCP3

Column: NIHMS1554664-supplement-Sup_DataSet_4.xlsx-GO_MDD_FB-Unnamed_172
Genes (23): ANAPC11, ANKS1B, ATG14, CKMT2, COL6A1, DAB2IP, DCDC2, DDRGK1, DRD2, DUSP6, FBXL14, H3C13, HADHB, HDAC1, HOMER1, HTR1B, LRP1, LRRC38, MYRF, RNPS1, SLC22A15, TBCD, UCP2

Column: NIHMS1554664-supplement-Sup_DataSet_4.xlsx-GO_MDD_FB-Unnamed_173
Genes (23): ADORA1, AHI1, APP, ARHGEF11, ARK2C, ASCL1, CYP1B1, GPD1L, HAUS6, INCENP, MYC, NUP62, OPRL1, PLA2G5, SCG2, SCNN1D, SDC4, SHC4, SMAD4, TOMM5, TOP1MT, WLS, ZNF536

Column: NIHMS1554664-supplement-Sup_DataSet_4.xlsx-GO_MDD_FB-Unnamed_174
Genes (23): AGT, AHNAK, APP, CATSPER3, CEP78, CYP2C9, FOXN4, H2BC21, HMGA2, IL1B, KCNT2, LAMB2, NCOA6, NMUR2, PLD2, POM121L12, PTCH1, RPL11, SFN, SLC2A2, TFAP2A, WDTC1, ZBTB17

Column: NIHMS1554664-supplement-Sup_DataSet_4.xlsx-GO_MDD_FB-Unnamed_175
Genes (23): ATP8A2, BNIP3, COMMD1, CYP2C8, DTL, EFNB2, EIF6, GSN, H1-10, KCNJ9, KCNQ4, LATS2, NKX2-1, NPY5R, PCLO, PCSK6, PRKACB, PRUNE1, RIPK1, RORB, SLC44A2, THRA, UTRN

Column: NIHMS1554664-supplement-Sup_DataSet_4.xlsx-GO_MDD_FB-Unnamed_176
Genes (23): AJUBA, BECN1, BOK, CA3, CDC123, CHRM3, EIF5AL1, HAX1, LBH, LRRC52, MAGI2, MFAP2, NKD1, NOTCH1, PPP2R1B, PURA, RAB13, RAB1B, RPL23, SCARB2, SCN3A, TBR1, UBXN4

Column: NIHMS1554664-supplement-Sup_DataSet_4.xlsx-GO_MDD_FB-Unnamed_177
Genes (22): ARF1, CASP1, ECE1, EDN2, FBXW8, HADH, KCNF1, KCNJ16, KLHL8, LDLR, MTX3, MYH8, NCAPD3, P2RX2, PKLR, SLC4A2, SMAD4, SMYD3, STARD10, TMEM138, TMOD1, VASP

Column: NIHMS1554664-supplement-Sup_DataSet_4.xlsx-GO_MDD_FB-Unnamed_178
Genes (22): ACTA1, ANKRD53, APOE, CACNA2D1, DMRTA2, DRD3, ETFBKMT, FLRT3, HCRTR2, KCNJ3, KLHL17, MYBPH, NAP1L1, PCDH15, PIN1, PSMD2, RNF145, SLC7A13, SYF2, THBS1, TIMM22, USP17L2

Column: NIHMS1554664-supplement-Sup_DataSet_4.xlsx-GO_MDD_FB-Unnamed_179
Genes (22): AKAP9, APOC1, ARIH2, ATP6V1C2, BARD1, CPAP, GRIK3, H1-7, IRGM, MYH11, PEX5, PRKACB, PROX1, RILPL2, RMND5B, RRAS, SH2D5, SLC25A32, THBS1, THY1, TMEFF2, WSB2

Column: NIHMS1554664-supplement-Sup_DataSet_4.xlsx-GO_MDD_FB-Unnamed_180
Genes (22): ADORA2A, ARID1A, COL13A1, FAM20C, FGD4, FLRT1, JPH3, KLHL3, MTF2, OTOP1, PHLDB2, PTGR2, RBM14, ROCK2, SCLT1, SLC16A9, SLC25A22, SLC27A1, SLIT2, STRA6, TIAL1, TSPYL4

Column: NIHMS1554664-supplement-Sup_DataSet_4.xlsx-GO_MDD_FB-Unnamed_181
Genes (22): ADCY3, AHSG, AIF1L, CELSR2, CENPP, CPAP, CYP2E1, DEFA1B, DLGAP2, DOCK4, DUSP6, FOLR2, GRIK2, IL6ST, KLHL11, MMP8, RNF44, SLC25A20, SLC27A2, SLIT2, TRIM36, UBASH3B

Column: NIHMS1554664-supplement-Sup_DataSet_4.xlsx-GO_MDD_FB-Unnamed_182
Genes (21): APOA1, ASB18, BCL2A1, CSRP3, CTNND1, CYC1, DNAAF4, ETFA, GPR161, H3-5, HAUS1, HCN1, KCNS2, NR1H2, NUP214, SIX3, SLC6A5, SNCA, SPX, TLK2, ZFP36L2

Column: NIHMS1554664-supplement-Sup_DataSet_4.xlsx-GO_MDD_FB-Unnamed_183
Genes (21): ASAP1, ASB7, ATAD1, ATP1B2, ATP9B, CACNA1D, CYP1A1, FBXO10, G6PC1, GRIN3A, H2AX, KCNK5, LSM14A, MAP2K2, MYBPC3, OSR1, PELO, PIK3R1, PML, SLC25A42, TCF21

Column: NIHMS1554664-supplement-Sup_DataSet_4.xlsx-GO_MDD_FB-Unnamed_184
Genes (21): ANAPC1, BMPR2, CACNA2D3, CYP1A2, DLX1, DNAAF1, DSC2, EFR3A, FBXL7, GABRB2, IQGAP2, KCNV1, KLK8, MYG1, NOC2L, NTRK3, PTPN12, SLC25A41, SLC38A8, TGIF2, UBC

Column: NIHMS1554664-supplement-Sup_DataSet_4.xlsx-GO_MDD_FB-Unnamed_185
Genes (21): CDC42EP1, DTNA, EGFR, FBXO4, GRID2IP, H1-0, HNRNPU, INPP5K, KCNJ6, LRGUK, NCOA2, NUDT7, PARP2, PKD2, PTP4A2, RASA1, SFRP2, SLC27A4, TMC1, TMEM102, TP53

Column: NIHMS1554664-supplement-Sup_DataSet_4.xlsx-GO_MDD_FB-Unnamed_186
Genes (21): AHCTF1, AKT1, ARHGAP18, ARK2N, ATP6V0D2, BBS4, KCNA5, KCNJ15, LPIN3, P2RX4, RAC2, SATB2, SHISA9, SIK1, SLC25A18, SLC43A2, TBC1D32, TMEM237, TRPV6, TSPYL1, UBE2F

Column: NIHMS1554664-supplement-Sup_DataSet_4.xlsx-GO_MDD_FB-Unnamed_187
Genes (21): BEST1, CCSAP, CER1, CNN1, EPHA1, FLNC, HEY2, HMGB1, KCNB1, LYN, NLRP12, NOTUM, NR4A3, NTRK2, SERINC3, SLC25A21, SPAG17, TMEM63C, USP12, WDTC1, ZFHX3

Column: NIHMS1554664-supplement-Sup_DataSet_4.xlsx-GO_MDD_FB-Unnamed_188
Genes (20): AGBL4, ANAPC1, ARHGEF19, C9orf72, CACNB2, CRB2, DYSF, HRC, MTCL2, NPC1, PALLD, PEMT, PINK1, SAXO1, SEPTIN14, SLC25A10, SLC27A3, SLC3A2, TGFB3, XRCC6

Column: NIHMS1554664-supplement-Sup_DataSet_4.xlsx-GO_MDD_FB-Unnamed_189
Genes (20): AGT, AJUBA, AMTN, ARRB2, DEGS1, FMN2, FOXO1, GSN, HOXB8, HYDIN, IPO4, ITGB3BP, KCNC2, KCNE2, NOTCH1, PIK3C2B, RANBP2, SLC22A11, SMDT1, TRPM4

Column: NIHMS1554664-supplement-Sup_DataSet_4.xlsx-GO_MDD_FB-Unnamed_190
Genes (20): AKAP6, BCL10, BUB1B, CHRND, CLIC6, CNN1, DCUN1D3, H2BC26, HOXB5, IMMP2L, KL, MFSD2A, NKX6-2, RMND5A, SCD5, SCN3B, SLC39A12, TNNT3, TP53, WDR19

Column: NIHMS1554664-supplement-Sup_DataSet_4.xlsx-GO_MDD_FB-Unnamed_191
Genes (20): ASB13, ATP6V1G3, BDKRB2, CACNA1A, CALM3, CCN1, CUL5, GATA5, HOXB3, HTR2B, KIT, NECTIN2, PAK1, PLAAT4, PRKN, PTPDC1, RAD54B, SNCA, TBX6, TRIP12

Column: NIHMS1554664-supplement-Sup_DataSet_4.xlsx-GO_MDD_FB-Unnamed_192
Genes (20): ADCY10, AFDN, APP, BABAM2, BLM, CBR4, DNAH3, EDNRB, FBXL22, FER, HIP1R, HOXB1, HTR3A, MSGN1, PLAAT2, RPS3, S100A1, SERINC2, UBE2L3, UCHL1

Column: NIHMS1554664-supplement-Sup_DataSet_4.xlsx-GO_MDD_FB-Unnamed_193
Genes (20): ACTN4, ADAMTSL4, ATG7, CATSPER2, CDC25C, CDC42EP2, CFAP298, CYP4V2, DUSP1, H4C16, HHEX, IMPA1, NDUFA13, NPHP1, NR1H2, PDE3B, PSMA8, SHANK1, SLC16A4, SRSF1

Column: NIHMS1554664-supplement-Sup_DataSet_4.xlsx-GO_MDD_FB-Unnamed_194
Genes (20): ARHGAP35, ARPC1B, CA7, CACNG2, CEPT1, CHML, FEZF2, FZD9, GCH1, IMPACT, MSX2, PAM, SCN1A, SCN7A, SYCP1, TP53BP2, TPCN2, TWF1, USP43, WNT9B

Column: NIHMS1554664-supplement-Sup_DataSet_4.xlsx-GO_MDD_FB-Unnamed_195
Genes (20): ARF3, C1QTNF2, CALM3, CCDC28B, DNAAF1, FER, GABPA, GATA4, KBTBD13, LOXHD1, LRRK2, MTHFD1L, PAK4, PER2, RNF20, S100A8, SELENON, SLC23A1, SLC4A10, TOP1

Column: NIHMS1554664-supplement-Sup_DataSet_4.xlsx-GO_MDD_FB-Unnamed_196
Genes (20): AIG1, AKAP12, APAF1, BIN1, BLOC1S2, CENPW, CXCR5, DISP1, EMB, INPP5K, JMY, KCNJ9, KCTD7, KLF10, LPIN1, PCNT, RHOB, SNCA, STIM1, UBE2L6

Column: NIHMS1554664-supplement-Sup_DataSet_4.xlsx-GO_MDD_FB-Unnamed_197
Genes (20): ATP6V1C1, BUB1B, CACNB3, CDK9, CFAP157, CRHBP, DAGLA, DLG4, DUSP4, ERLIN2, GAN, H2BC18, LRRC52, PLA2G1B, PLEKHH2, PPFIA1, SYCE2, TOMM7, WNT3A, ZC3H8
